Paper: PMC9942314
Source: Rummagene, which extracts columns of genes from supplementary tables. Genes are given as human symbols even where the study used another organism, and not in the table's order.

Column: 13059_2023_2863_MOESM2_ESM.xlsx-Table_S2_Collapsed_regions-Unnamed_3
Caption: the new reference in around 4~5 min CPU time, whereas traditional remapping often takes ~**2**  Additional file 2. Supplementary Tables; this file contains all the supplementary tables
Genes (7): DUSP22, FANCD2, GPRIN2, KCNJ12, KCNJ18, KMT2C, MAP2K3
